Gene lists read by software from the paper's tables and supplementary files (Rummagene). Names were converted to human gene symbols, whatever the organism studied; row order is not kept.

Genes (5): AKT1, BCL2, EGFR, HSP90AA1, STAT3
Column: fphar-15-1481091.nxml-TABLE_1-Targets

Genes (5): BCL2, EGFR, ESR2, MET, SRC
Column: fphar-15-1481091.nxml-TABLE_3-Targets

Paper: PMC11608977
